Paper: PMC3680065
Gene lists read by software from the paper's tables and supplementary files (Rummagene). Names were converted to human gene symbols, whatever the organism studied; row order is not kept.

Column: 1471-2164-14-353-S2.xls-24hpi-Unnamed_3
Caption: integrity number (RIN) values (ranging from 8.0 to 9.4). The isolated mRNA samples from **2**  Additional file 2: Table S2DE transcripts (n=267) after PCV2 infection at 24 hours post-infection (q-value<5%, FC≥2.0 or ≤0.5). Fold changes represent the difference in expression levels in infected and mock-infected control  Click here for file
Genes (186): CFD, GALE, RPL37, TNFAIP6, SLC16A3, SOCS2, TM4SF19, MMP9, BTC, CKB, PLAAT3, ARHGDIB, ACAA1, ADGRL2, PKM, ZDHHC14, ADGRE1, GSTM4, ALDH2, TGFA, DUOXA1, PGLYRP2, IL6, GPNMB, PTGS2, ANOS1, SCD, IL1B, ARSK, PTPMT1, LGALS1, PAPSS2, WDR93, SPG21, ETS2, ENO1, AOAH, CXCL8, MAP2K1, PDXK, DMXL2, CNN1, UBC, S100A8, BATF3, TRIM36, PCTP, TLR8, SH2B2, PILRA, ATP1B1, HLA-DRA, ACTA2, SPP1, ICAM1, AGPAT4, TMEM92, GK, SLC2A5, PGM2, FAM177A1, EEF1B2, TPI1, ECM1, SLC11A1, EMP1, CXCL5, SAA4, CDA, NEU1, XG, CSRNP1, CXCL10, GUCY1B1, SLC6A1, GOLM1, ERO1A, VCAM1, CORO1A, C12orf57, PLIN3, TARDBP, CD300LF, DES, RPS3A, INTS6, AK4, C19orf12, S100A9, PLA2G7, HACD2, ISG15, CCL2, PLAUR, HCK, CARHSP1, PGK1, HILPDA, VKORC1, CTSS, GDPD1, HLA-DQA1, S100A12, SERPINB9, F3, AMPD2, TENT5A, IL23A, TLR1, ISYNA1, CTSC, VIM, PRDX6, CCNI2, PSME3, CCL8, ERCC5, KBTBD6, CKM, FCGR2B, PF4, GCNT1, ACSM5, UPP1, EEF1A1, LAMB1, TOR1AIP2, SMPDL3A, FAM20A, IFNG, BNIP3, CST3, ARG1, CD74, TREH, NT5C, PICALM, EHF, AGPS, ACAA2, SDS, NMRAL1, SAA1, WNT6, DUSP5, CRYBG1, PLEK, CNN2, C1GALT1, CA13, IL18, CBR3, CYP3A7, HK3, CLEC2B, ARRDC3, SAT1, CXCL2, PPBP, CXCL9, SLC25A3, DUSP6, PDK1, HLA-DRB1, COPZ2, PLPP3, TNFRSF10D, FCGR1A, CDKL1, ENTPD7, ATP6V1B2, BHLHE40, FABP4, IL1A, IER3, CD14, CXCL3, EPCAM, TFEC, NCF4, PIGP, ALDOC, S100A1, GPR84, S100A4, PRODH

Column: 1471-2164-14-353-S2.xls-24hpi-Unnamed_4
Genes (185): GOLM1, EEF1B2, SLC25A3, ADGRL2, SPG21, MIF, RPL37, FAM177A1, EEF1A1, TRIM36, AGPAT4, PICALM, SOCS2, GK, RPS3A, ENTPD7, VIM, GPR84, CXCL8, ISYNA1, GCNT1, CYP3A7, PDXK, CLEC2B, MAP2K1, CXCL10, UBC, PSME3, PCTP, UPP1, SAA4, CTSC, CD24, CKB, CTSS, TNFRSF10D, ACSM5, PF4, PLAAT3, NBL1, GPX1, CD300LF, PLA2G7, ATP1B1, PPBP, TFEC, HLA-DOB, S100A4, S100A8, VKORC1, IL18, CNN1, CA13, TREH, PAPSS2, TNFAIP6, ADGRE1, DUOXA1, SAT1, ERO1A, ISG15, DUSP5, CFD, ALDH2, SH2B2, BHLHE40, FABP4, PGLYRP2, CCNI2, DES, SPP1, EHF, CBR3, ARSK, CD14, BNIP3, PLAUR, ARG1, XG, HK3, PGM2, S100A12, NCF4, LGALS1, DMXL2, HCK, CXCL2, TMEM185B, CDA, CST3, ECM1, FAM20A, SAA1, TOR1AIP2, SLC16A3, PRODH, ETS2, CXCL9, VCAM1, PKM, ARHGDIB, PLIN3, HILPDA, SLC11A1, WDR93, PLEK, HACD2, PDK1, PIGP, EMP1, ACAA1, S100A1, EPCAM, IER3, SDS, S100A9, IL6, PTGS2, IL23A, INTS6, ACAA2, WNT6, IFNG, CXCL3, FCGR1A, TENT5A, ENO1, COPZ2, TARDBP, SLC26A3, CD74, ICAM1, IL1B, PRDX6, FCGR2B, GALE, SMPDL3A, GPNMB, SCD, PTPMT1, SLC6A1, PILRA, TMEM92, C1GALT1, AGPS, CDKL1, AMPD2, CORO1A, SLC2A5, CARHSP1, IL1A, AOAH, GSTM4, PGK1, CCL16, ERCC5, NMRAL1, BATF3, F3, C19orf12, C12orf57, CCL8, CKM, ARRDC3, GDPD1, NT5C, MMP9, TPI1, SERPINB9, ANOS1, NEU1, GUCY1B1, ATP6V1B2, CXCL5, TGFA, BTC, CNN2, KBTBD6, TM4SF19, ALDOC, DUSP6, ZDHHC14, PLPP3, LAMB1, ACTA2

Column: 1471-2164-14-353-S4.xls-Sheet1-Unnamed_3
Caption: of high quality, based on RNA integrity number (RIN) values (ranging from 8.0 to 9.**4**)  Additional file 4: Table S4Six DE transcripts at 48 HPI, as compared to 24 hours post-infection (q-value<5%, FC≥2.0 or ≤0.5)  Click here for file
Genes (5): CYP3A7, UPP1, AMPD2, CCL8, CXCL5

Column: 1471-2164-14-353-S4.xls-Sheet1-Unnamed_4
Genes (6): CCL3L1, CCL8, AMPD2, CYP3A7, UPP1, CXCL5

Column: 1471-2164-14-353.pdf-1-Gene_symbol
Genes (30): SPP1, CTSC, TNFAIP6, S100A1, CLEC2B, CXCL5, CD74, S100A9, IDI1, AGPS, SAA1, CCL16, CCL3L3, CCL5, IL6, GPAT4, ISYNA1, FDFT1, CTSS, NCF4, AGPAT4, ARHGDIB, SCD, CD300LF, S100A8, S100A12, TPI1, CFD, PPBP, FCGR2B

Column: 1471-2164-14-353.pdf-2-Unnamed_1
Genes (25): SLC26A3, CCL8, IL18, CORO1A, ANOS1, TGFA, RGS1, ALDOC, SDS, ECM1, CXCL10, WNT6, PTGS2, ISG15, VIP, PLPP3, ENO1, CA13, HLA-DOB, NPL, MAP2K1, IFNG, PF4, GNG2, ISG20

Column: 1471-2164-14-353.pdf-3-Unnamed_1
Genes (16): FABP3, EMP1, FLT1, BNIP3, CD14, STK17A, LGALS1, IER3, TNFRSF10D, CXCR2, PPBP, BTC, MYC, IL2RG, IL1B, IL1A

Column: 1471-2164-14-353.pdf-4-Gene; 1471-2164-14-353.nxml--Gene
Caption: 9.4. The isolated mRNA samples from 24 HPI and 48 HPI PAMs hybridized to 6**3**  qRT-PCR validation of representative genes that are differentially expressed between control and PCV2-infected PAMsCD14GPNMBICAM1IFNγIL6IL8ISG15S100A1S100A12S100A4S100A8S100A9TLR1TLR8TLR9TNFαVCAM1
Genes (15): CXCL8, TLR1, CD14, S100A1, GPNMB, S100A12, ISG15, S100A4, S100A8, TLR8, ICAM1, IL6, S100A9, TLR9, VCAM1

Column: 1471-2164-14-353.nxml--Gene_symbol
Genes (70): PLPP3, GPAT4, IL1B, IL18, CTSS, CLEC2B, ECM1, S100A1, SCD, VIP, IDI1, CORO1A, CCL8, HLA-DOB, CXCL10, ANOS1, GNG2, MYC, S100A9, ARHGDIB, S100A8, S100A12, FDFT1, PPBP, STK17A, ENO1, TPI1, CD14, CFD, CCL3L3, SDS, FLT1, CXCL5, BTC, MAP2K1, ALDOC, SAA1, IL1A, IFNG, CA13, SPP1, TGFA, CCL16, CXCR2, FCGR2B, FABP3, CTSC, AGPS, ISG20, SLC26A3, CD300LF, AGPAT4, TNFRSF10D, TNFAIP6, RGS1, CD74, ISYNA1, IER3, ISG15, PF4, BNIP3, WNT6, EMP1, NCF4, IL2RG, CCL5, PTGS2, IL6, LGALS1, NPL

Column: 1471-2164-14-353-S3.xls-48hpi-Unnamed_3
Caption: 9.4. The isolated mRNA samples from 24 HPI and 48 HPI PAMs hybridized to 6**3**  Additional file 3: Table S3DE transcripts (n=175) after PCV2 infection at 48 hours post-infection, (q-value<5%, FC≥2.0 or ≤0.5). Fold changes represent the difference in expression levels in infected and mock-infected control  Click here for file
Genes (138): PF4, MOV10, TOR1AIP2, IER3, ICAM1, PRODH, ISG20, EPHX1, MMP9, HCAR2, SLC6A1, IL2RG, ANOS1, IL23A, CARD19, CKB, GSTM4, CD14, FABP3, C1orf54, CCL2, GCNT1, PDXK, PLTP, STK17A, VIP, S100A12, GNG2, ATP6V1B2, RGS1, C12orf57, PON1, ADGRE5, PGK1, PLA2G7, TMEM139, C1GALT1, NEU1, GCA, MYC, S100A1, TSPAN12, SLC11A1, ICAM3, COMMD4, GPNMB, PGLYRP2, PILRA, ETS2, GSTM5, DNAI3, AMPD2, CCL8, KBTBD6, TREH, CA13, ZDHHC14, HLA-DRB1, TLR1, ARG1, SLC2A5, GDPD1, CXCL8, HLA-DRA, GPAT4, TMT1A, AQP3, ECM1, HILPDA, PRDX6, ISG15, FLT1, CHIA, IL1B, FOS, CXCL5, TPI1, EPCAM, HACD2, VSIG4, CDKL1, CIART, TNFAIP6, XG, BFAR, ERO1A, EMILIN2, CRYBG1, TIMM8A, HPS5, AOAH, GSTM3, IFNG, IARS1, TTC27, TMEM92, TST, ALDOC, SDS, CD74, IL18, NAAA, ACAA1, CXCL3, CXCR1, BNIP3, CYP3A7, C19orf12, VCAM1, FDFT1, S100A9, CXCL9, IL1A, HK3, PPBP, GSTM1, DHRS1, S100A8, CXCL2, CXCR2, CDA, PSME2, NFKBIZ, TRPV1, PTGS2, PHYKPL, ADGRL2, NINJ1, IDI1, PLBD2, RRS1, NPL, FAM177A1, CARHSP1, NMRAL1, SUSD3, UPP1, CXCL10

Column: 1471-2164-14-353-S3.xls-48hpi-Unnamed_4
Genes (138): PILRA, ISG15, IL23A, CXCL5, PPBP, ISG20, PLA2G7, GPNMB, S100A1, PSME2, IL2RG, TSPAN12, SCD, FJX1, PGK1, PHYKPL, NEU1, TMEM139, NFKBIZ, GSTM1, CCL16, TNFAIP6, FAM177A1, IFNG, NMRAL1, CDA, ARG1, HPS5, ECM1, HACD2, SLC26A3, EPHX1, PRDX6, CXCR2, FDFT1, MYC, SLC11A1, TMT1A, TTC27, RGS1, S100A8, KBTBD6, C1orf54, CCL5, CD74, CXCL3, NINJ1, S100A12, C12orf57, TST, IL18, HLA-DOB, BNIP3, AOAH, C19orf12, CD14, CD24, CXCL8, PGLYRP2, PLTP, TXNIP, IL1A, STK17A, CHIA, TMEM92, IL1B, FOS, TIMM8A, TRPV1, CXCL2, TREH, GCNT1, CXCL10, EPCAM, FLT1, MMP9, TOR1AIP2, ZDHHC14, PRODH, ICAM1, AQP3, PF4, XG, ANOS1, CARHSP1, COMMD4, DNAI3, NPL, CKB, CYP3A7, IER3, C1GALT1, TLR1, RRS1, HK3, SDS, CA13, CARD19, CXCL9, VIP, ICAM3, PDXK, ADGRL2, MOV10, SLC2A5, PTGS2, GSTM4, CDKL1, VSIG4, ALDOC, AMPD2, PAM16, ETS2, UPP1, CCL8, VCAM1, DHRS1, IARS1, GSTM3, ATP6V1B2, SUSD3, GSTM5, S100A9, TPI1, SLC6A1, GDPD1, EMILIN2, IDI1, GPAT4, BFAR, NAAA, ERO1A, GCA, GNG2, PON1, HILPDA, FABP3, ACAA1

Column: 1471-2164-14-353-S5.xls-24_and_48_hpi-Unnamed_5
Caption: 9.4. The isolated mRNA samples from 24 HPI and 48 HPI PAMs hybridized to 634**5**  Additional file 5: Table S5Complete list of the DE transcripts at 24 and 48 hours post-infection (q-value<5%, FC≥2.0 or ≤0.5)  Click here for file
Genes (241): ICAM3, WDR93, PDK1, CXCL10, NFKBIZ, HLA-DQA1, FAM20A, CARHSP1, ZDHHC14, MYC, SDS, CD14, HACD2, UBC, TMEM92, ISG20, ARSK, GCA, VIM, HCK, PKM, CBR3, TLR8, GCNT1, C12orf57, HK3, SMPDL3A, PPBP, CIART, ADGRL2, CD300LF, CRYBG1, GSTM4, GDPD1, TST, KBTBD6, EEF1B2, CCNI2, PHYKPL, UPP1, TMT1A, IL2RG, S100A1, S100A4, ERCC5, EPHX1, S100A12, ENTPD7, CKM, EMILIN2, PF4, TSPAN12, NINJ1, GSTM3, VIP, VSIG4, LGALS1, FOS, HCAR2, TNFAIP6, IL23A, IDI1, PSME3, ACTA2, PCTP, ATP6V1B2, NEU1, FABP3, SLC2A5, TLR1, S100A8, CXCL5, PGM2, SCD, WNT6, PLAAT3, TTC27, CCL8, HPS5, GPAT4, GNG2, DES, PON1, BFAR, TMEM139, BHLHE40, ICAM1, SUSD3, RRS1, DUSP5, CDKL1, ARG1, CHIA, HILPDA, HLA-DRB1, DMXL2, ALDH2, SLC11A1, IL1B, NT5C, EHF, CLEC2B, TFEC, GSTM5, CARD19, SLC6A1, GOLM1, AGPAT4, ERO1A, CXCR1, NAAA, SAA1, CKB, TIMM8A, TNFRSF10D, ALDOC, EEF1A1, PRDX6, CST3, SOCS2, SH2B2, CTSS, FLT1, SPG21, NMRAL1, IL1A, PICALM, RPL37, PLA2G7, F3, C19orf12, ACAA2, CSRNP1, COMMD4, TREH, PTGS2, NPL, BTC, CDA, ATP1B1, TGFA, ISG15, CD74, VCAM1, MMP9, INTS6, RGS1, MAP2K1, LAMB1, IFNG, GALE, CA13, PGK1, PIGP, ADGRE1, BNIP3, SLC16A3, TRIM36, IARS1, CXCL3, AGPS, PSME2, TM4SF19, GK, AMPD2, ACAA1, SPP1, IER3, TENT5A, S100A9, CFD, PTPMT1, CXCL8, EMP1, VKORC1, COPZ2, FCGR1A, GSTM1, ADGRE5, FDFT1, SERPINB9, C1GALT1, NCF4, ENO1, SAT1, PRODH, CORO1A, PDXK, PGLYRP2, AK4, FCGR2B, DHRS1, PLBD2, MOV10, STK17A, ACSM5, PLPP3, CNN1, ANOS1, SAA4, ARHGDIB, ETS2, GPNMB, PLAUR, TRPV1, IL18, ISYNA1, GUCY1B1, IL6, CTSC, CYP3A7, TPI1, SLC25A3, FABP4, PLIN3, ECM1, BATF3, DUOXA1, TOR1AIP2, EPCAM, AOAH, XG, PLEK, PAPSS2, ARRDC3, DUSP6, C1orf54, CCL2, PILRA, CXCL2, CXCR2, HLA-DRA, CNN2, TARDBP, DNAI3, FAM177A1, CXCL9, GPR84, AQP3, PLTP, RPS3A

Column: 1471-2164-14-353-S5.xls-24_and_48_hpi-Unnamed_6
Genes (238): HCK, PDXK, ISG20, ACAA1, SDS, ACSM5, BTC, IL1A, IER3, DUSP6, SLC11A1, EHF, PPBP, HK3, SH2B2, CD24, CD14, TARDBP, SLC25A3, CCNI2, RPL37, NFKBIZ, CD300LF, ICAM3, PDK1, VKORC1, TTC27, AGPAT4, TOR1AIP2, SLC26A3, FABP4, SLC2A5, SAA1, DUOXA1, EPCAM, TM4SF19, FCGR2B, NT5C, PICALM, C12orf57, CKM, NBL1, SCD, GUCY1B1, ISYNA1, MAP2K1, PSME2, CXCL3, FDFT1, HACD2, C1orf54, TST, CXCL8, EPHX1, HPS5, INTS6, PTPMT1, GOLM1, FABP3, PLEK, TIMM8A, IDI1, TMT1A, S100A8, CXCL2, ERO1A, GPX1, BNIP3, CXCL5, CNN2, CBR3, CARHSP1, DNAI3, S100A12, RPS3A, MOV10, PGM2, PHYKPL, IL23A, ISG15, SAT1, NEU1, IL1B, FAM20A, F3, TNFAIP6, VIP, ATP6V1B2, GK, CTSS, ALDH2, CORO1A, TMEM139, WDR93, GSTM5, CKB, S100A9, HILPDA, ARG1, PTGS2, C1GALT1, SERPINB9, HLA-DOB, ZDHHC14, ATP1B1, ACTA2, GPNMB, LAMB1, EMP1, S100A4, FCGR1A, CTSC, ARRDC3, TRPV1, BFAR, FJX1, IARS1, CXCL10, PAPSS2, CNN1, PRODH, ETS2, GCNT1, CDA, CST3, AGPS, ENTPD7, ARSK, PRDX6, GDPD1, TSPAN12, TREH, PLAAT3, FAM177A1, CCL16, SOCS2, COPZ2, PON1, ADGRE1, SLC16A3, IL18, AMPD2, DUSP5, AQP3, EMILIN2, FOS, UPP1, ALDOC, COMMD4, STK17A, EEF1B2, DHRS1, NCF4, CHIA, SPG21, PIGP, PLIN3, CXCR2, DES, TFEC, CCL8, NAAA, TMEM185B, GSTM4, PLA2G7, CXCL9, PSME3, PLAUR, GCA, SLC6A1, RRS1, GALE, PLPP3, VCAM1, ECM1, VSIG4, GPR84, ERCC5, C19orf12, CFD, GSTM1, GSTM3, CD74, CARD19, PGLYRP2, KBTBD6, CA13, CDKL1, ACAA2, WNT6, FLT1, TPI1, TRIM36, UBC, BATF3, AOAH, TGFA, SUSD3, RGS1, ADGRL2, SMPDL3A, MYC, ANOS1, PKM, IFNG, TNFRSF10D, PF4, S100A1, XG, ENO1, NINJ1, CYP3A7, LGALS1, PAM16, IL2RG, PCTP, ARHGDIB, BHLHE40, TENT5A, SPP1, IL6, EEF1A1, PLTP, TXNIP, PGK1, SAA4, MIF, GPAT4, ICAM1, VIM, NPL, DMXL2, MMP9, TMEM92, PILRA, NMRAL1, CLEC2B, GNG2
